Source: Rummagene, which extracts columns of genes from supplementary tables. Genes are given as human symbols even where the study used another organism, and not in the table's order.

Genes (28): ACKR2, ARHGEF15, ATP5PF, BAG6, C12orf57, C3, C4A, C5, C6, C6orf47, C7, C9, CD80, CENPX, CLIC1, DIO3, ENPP3, F10, F3, F5, F7, F8, F9, GPANK1, MAB21L3, MSH5, NDUFA2, UBA7
Column: 12906_2020_3123_MOESM8_ESM.xls-Sheet1-Well
Caption: Additional file 8

Paper: PMC7791704
